Source: Rummagene, which extracts columns of genes from supplementary tables. Genes are given as human symbols even where the study used another organism, and not in the table's order.

Genes (13): BRAF, DICER1, EIF1AX, GNAS, HRAS, IDH1, KRAS, MEN1, MTOR, NRAS, TERT, TP53, TSHR
Column: tcr-13-04-1924.nxml-Table_4-Mutation_gene_fusion

Paper: PMC11082670
